Paper: PMC12281569
Gene lists read by software from the paper's tables and supplementary files (Rummagene). Names were converted to human gene symbols, whatever the organism studied; row order is not kept.

Column: ol5c02198_si_001.pdf-12-Atom_2
Genes (5): SUPT20H C4A C12orf57 C3 C2

Column: ol5c02198_si_001.pdf-17-Atom
Genes (9): C12orf57 C6 C4A C9 C3 C7 C5 SUPT20H C2

Column: ol5c02198_si_001.pdf-17-Atom_1
Genes (5): C12orf57 C2 C4A C6 C3
